Source: Rummagene, which extracts columns of genes from supplementary tables. Genes are given as human symbols even where the study used another organism, and not in the table's order.

Genes (11): CCL2, CCL3, CXCL1, CXCL10, IL10, IL17A, IL18, IL2, IL4, IL5, IL6
Column: acc-2021-01508.nxml--Variable
Caption: was seen in levels of G-CSF, GM-CSF, IL-1α, IL-1β, IL-2, IL-4, IL-5, IL-12, and IL-1**7**  Cytokines in delirium group by recent surgeryCCL2CCL3CXCL1CXCL10G-CSFGM-CSFIL-1αIL-1βIL-1RAIL-2IL-4IL-5IL-6IL-8IL-10IL-12IL-17AIL-18TNF-α

Paper: PMC9475146
